Paper: PMC4470004
Source: Rummagene, which extracts columns of genes from supplementary tables. Genes are given as human symbols even where the study used another organism, and not in the table's order.

Column: 12885_2015_Article_1437.nxml--Target
Caption: to experimentally measured inhibition effects (sensitivity scores) from the study of Holbeck et al. [**3**]  Ten signaling agents and their targets with dissociation constantABL1EPHA3EPHA5/8PDGFRALYNKITSRCEGFRERBB4MTORERBB2ABL2PDGFRBDDR1DDR2FLT3VEGFR
Genes (16): ABL1, ABL2, DDR1, DDR2, EGFR, EPHA3, ERBB2, ERBB4, FLT3, KDR, KIT, LYN, MTOR, PDGFRA, PDGFRB, SRC
